Paper: PMC4448690 (part 2 of 2)
Gene lists read by software from the paper's tables and supplementary files (Rummagene). Names were converted to human gene symbols, whatever the organism studied; row order is not kept.

Column: srep09737-s3.xlsx-Genes_in_GO_study-GENE_ID_4
Caption: Supporting Information
Genes (18): ANKRD34A, ATF3, COL1A2, DENND6B, EGR1, EGR3, FASN, IFI44, IFIH1, JUN, JUNB, KLF2, MVD, PTGS2, RAB26, SERTAD1, SLC12A4, SLC2A1

Column: srep09737-s3.xlsx-Genes_in_GO_study-GENE_ID_5
Caption: Supporting Information
Genes (283): ABCF1, ABHD13, ACP1, ACTN1, AGO3, AKR7A2, ANKRD34A, AP5S1, ARF1, ARID3B, ARL15, ARL16, ASF1B, ATF1, ATF2, AURKA, AZIN1, BARD1, BCAR1, BCL10, BDNF, BMP2K, BORCS6, C11orf24, C12orf75, C1orf122, C3orf38, CALM2, CALU, CAV1, CAV2, CDCA2, CDK16, CDKN1B, CENPA, CENPN, CFL2, CHEK1, CKS2, CNBP, COA7, COBLL1, COMMD10, COQ9, CREBZF, CRK, CSNK1G2, CSTF1, CTDSP1, CYCS, DAB2, DCAF16, DCTN5, DCUN1D3, DHRS11, DIDO1, DR1, DSE, DST, DUSP14, DUSP5, DVL3, DZIP1L, E2F7, EED, EID3, EIF1AX, EIF4A3, ELOC, ELP4, ELP6, ENTR1, ERCC8, ERGIC1, ETS1, F3, FAAP20, FAM120AOS, FAM177A1, FAM76B, FAT1, FBLIM1, FBXL19, FBXL5, FGF5, FOSL2, FOXD1, FOXF1, FOXL1, FURIN, GCN1, GFOD2, GIT2, GJC1, GLS, GLYCTK, GNAI2, GOLPH3, GPX8, GRAMD2B, GTF3C6, H1-5, H2AC12, H2AC25, H2AC6, H2AZ1, H2AZ2, H3C6, H4C2, H4C4, H4C5, HEATR6, HILPDA, HMGB2, HMGN2, HNRNPD, HSPA1L, ID3, IDI1, IFITM2, IFNE, INTS5, IRF2BP2, IRF2BPL, ITGA3, ITGA5, ITPRIP, JRKL, KCTD9, KHDC4, KIF18A, KIF20B, L3HYPDH, LASP1, LRRC57, LSM12, LZTR1, MACIR, MAD2L1, MAFG, MAGOHB, MAN2C1, MAPK1IP1L, MAPKAPK2, MAPKAPK5, MCL1, MCM4, MED24, MEMO1, METTL2A, MGAT2, MKX, MLLT11, MMACHC, MRPL12, MRPL53, MRPS11, MSANTD3, MYL12A, MYO1C, NAA35, NBEAL1, NBR1, NDEL1, NFE2L1, NIPAL3, NR2F2, NUP37, NUTF2, ORMDL1, OSTC, PCID2, PCMT1, PCNX3, PCSK7, PCYT2, PDCD7, PDHX, PFN2, PHLDA1, PIGG, PLSCR1, PMAIP1, POLDIP3, POLQ, POLR1C, POLR3D, PPIB, PPP2CA, PPP2R1A, PRORP, PROSER3, PRPF38A, PSMA5, PTP4A2, PURA, PUSL1, QNG1, RAB18, RAD1, RAD54L2, RAP2B, RASSF1, RBM15, RBM23, RBM48, RELB, RFC3, RGMB, RIMOC1, RNF123, RPLP0, RSBN1, RWDD2B, S100A16, SAP30, SCAF8, SDE2, SECISBP2, SENP7, SIPA1, SLC16A3, SLC25A10, SLC25A32, SLC35E2B, SLC39A1, SMIM14, SMNDC1, SNX5, SOWAHC, SPRY2, SPRY4, SRD5A1, STARD7, STRN4, TAF9, TBX2, TBX3, TDG, TIAL1, TICAM2, TLE4, TLNRD1, TMED2, TMEM138, TMEM167A, TMEM223, TMEM263, TMEM87A, TPD52L2, TPM1, TSG101, TTC19, TTC32, TUBB6, TYMS, UBE2B, UBE2T, UGDH, VPS26C, WAC, WDR1, WNT5B, XBP1, XRN1, ZBTB1, ZBTB20, ZBTB25, ZDHHC4, ZFC3H1, ZFP36L1, ZFP36L2, ZNF148, ZNF3, ZNF526, ZNF543, ZNF562, ZNF587, ZNF654, ZNF699, ZNF816, ZNF880, ZSCAN23

Column: srep09737-s2.xlsx-Genes_in_GO_study-GENE_ID
Caption: Supporting Information
Genes (186): ABCF1, ACTN1, ACTR2, ADAMTS1, AIG1, ALDOA, APEH, ARL16, ATP5MC1, AURKA, BCL2L2-PABPN1, BTF3, CANX, CAPNS1, CAPRIN1, CAPZA1, CAV1, CCT4, CDCA2, CDKN1B, CDKN2C, CLMP, COBLL1, COL1A2, COL3A1, COMMD10, COPA, COPB1, COQ9, CORO1C, CPNE1, CRYZL1, CSDE1, CSTF1, CTDSP1, CTNND1, CTSA, DBN1, DBNL, DDX5, DDX6, DHRS11, DRAP1, DST, ECT2, EEF1A1, EFEMP2, ELOVL5, ELP6, ENO1, ERGIC1, FASTKD4, FBLIM1, FBXL19, FIS1, FKBP11, FKBP15, G2E3, GBA1, GCN1, GFOD2, GGNBP2, GIT2, GMPR2, GNAI2, GNAI3, GPX8, GTF3C2, GTPBP8, H1-5, H2AC11, H2AC17, H3C8, H4C11, H4C12, H4C4, H4C5, HARS2, HEATR6, HERC4, HGS, HNRNPR, HOXA11, ID3, ILK, INTS11, INTS12, IPO11, IRF2BPL, ITGA3, KARS1, KIF18A, KIF20B, KPNB1, KRTCAP2, LASP1, LDHA, LIAS, MAD2L1, MATR3, MCM4, MED24, MMACHC, MMP14, MPHOSPH9, MRPL43, MRPL47, MRPL53, MRPS11, MRTO4, MYNN, MYO1C, NBR1, NFE2L1, NRP1, NUCB2, NUP37, OSTF1, PCMT1, PCSK7, PDCD10, PELO, PIGG, PKM, PLEKHJ1, POLG, POLR1C, PPIB, PPIC, PPP1CB, PPP2CA, PPP2R1A, PSMA5, PSMC2, PSMC4, PTCD2, RAD54L2, RANGAP1, RARS2, RBM48, RFC2, RNF123, RPAP3, RPL19, RPL27, RPL9, RPLP0, RPS9, RWDD2B, SDHAF2, SERPINH1, SIPA1, SLC16A3, SLC35E2B, SLC39A1, SNRPD3, STRAP, STRN4, STT3A, STT3B, STX4, SUPT5H, TAF1B, TAS2R19, TBX3, TMEM138, TMEM234, TMPO, TP53I3, TPGS2, TPM2, TSPYL4, TTC14, TUBA1A, TUBA1C, TUBB6, TXNDC9, U2SURP, UACA, UBQLN1, UBXN1, VIM, WDR1, WDR75, XRCC6, ZFPL1

Column: srep09737-s2.xlsx-Genes_in_GO_study-GENE_ID_1
Caption: Supporting Information
Genes (1148): AAAS, ABCA1, ABCB8, ABHD2, ABRAXAS1, ABT1, ACO1, ACOT13, ACOT2, ACOT7, ACOT9, ACTN1, ACTR1B, ACTR2, ACTR3, ACTRT3, ACVRL1, ADAMTS1, ADAMTSL1, ADCY9, ADH5, ADSL, AGPAT1, AHNAK, AIG1, AKR1C1, ALAS1, ALDH3A2, ALDOA, ALG5, ALG8, AMFR, AMPD2, ANKRD13D, ANKRD28, ANO10, ANXA1, ANXA2, AP1G2, AP1M1, AP2B1, AP2M1, AP3B1, AP5M1, AP5S1, APEH, APEX2, API5, APMAP, APP, APPBP2, APPL2, AQR, ARFGAP2, ARHGAP11B, ARHGAP22, ARHGAP24, ARHGAP29, ARHGAP31, ARHGEF11, ARID3A, ARL16, ARLN, ARMCX6, ARPIN-AP3S2, ARSD, ASAH2B, ASB13, ASB7, ASCC2, ASL, ASTN2, ATAD3A, ATG10, ATG5, ATIC, ATOSA, ATP11C, ATP23, ATP2B4, ATP2C1, ATP5IF1, ATP5MC1, ATP5PB, ATP6V1H, AUH, AURKAIP1, BAIAP2L1, BANP, BBS4, BBX, BLCAP, BLOC1S1, BLTP2, BMPER, BSDC1, BSG, BTBD10, BTD, BTF3, BUB3, BUD13, C1QTNF5, C2orf68, C5orf63, C8orf44-SGK3, CACNB3, CACYBP, CALD1, CAND1, CANX, CAP1, CAP2, CAPG, CAPN10, CAPNS1, CAPRIN1, CARD9, CARS2, CASC3, CASK, CAST, CAV1, CAVIN1, CBX3, CBX6, CC2D1B, CCDC107, CCDC134, CCDC137, CCDC61, CCDC81, CCDC88A, CCL2, CCN1, CCNC, CCNF, CCNI, CCT2, CCT3, CCT4, CCT7, CCT8, CD109, CD44, CD46, CD81, CDC20, CDC25B, CDC27, CDC37, CDC42, CDCA2, CDK2, CDK20, CDKN1B, CDKN2C, CDON, CDPF1, CDT1, CENPE, CENPF, CEP68, CEP95, CFAP36, CHAC1, CHKB, CHN1, CKAP2, CKAP2L, CKS1B, CLMP, CLPB, CLPTM1L, CLTB, CLTC, CMKLR2, CNDP2, CNN1, CNN3, CNOT12, CNPY3, CNPY4, COA6, COBLL1, COG7, COL1A2, COL3A1, COL5A2, COMMD1, COMMD10, COMMD4, COPA, COPB1, COPB2, COPG2, COPS2, COPS3, COPS5, COPS6, COQ2, COQ5, COX15, COX5B, COX7A1, CPM, CPNE1, CPZ, CRBN, CRCP, CRYBB2, CSDE1, CSE1L, CSNK1D, CSRP2, CSTF1, CTC1, CTDSP1, CTDSP2, CTNNB1, CTNND1, CUL4B, CWC27, CYBRD1, CYC1, CYFIP2, CZIB, DAGLB, DARS2, DBN1, DBNDD1, DBNL, DCAF4, DCN, DCTN4, DDR2, DDRGK1, DDX19A, DDX39B, DDX47, DDX56, DDX6, DELE1, DENND2B, DERA, DGCR6L, DGKI, DHCR7, DHDDS, DHRS7, DHX30, DIP2A, DLGAP1, DLGAP5, DMAC2, DNAAF2, DNAAF4, DNAH2, DNAJA2, DNAJB12, DNAJC13, DNM2, DPH5, DPP3, DPYSL2, DRAP1, DUS1L, DUS3L, DUSP6, DYNC1I2, DYNC2I2, ECE1, ECH1, ECI1, ECM1, ECSIT, ECT2, EDA2R, EDEM2, EEF1A1, EEF1A2, EEF1G, EFEMP2, EHD4, EIF2B2, EIF3D, EIF3E, EIF3G, EIF3H, EIF3I, EIF4B, EIF4EBP1, EIF4H, ELAC2, ELAVL1, ELOVL1, ELOVL5, ELP3, EMC3, EMP3, ENDOV, ENO1, EPS15, EPS8L2, ERGIC1, ESD, ETAA1, ETFB, ETS1, EVI2A, EVL, EXOSC2, FAAH2, FAM162B, FAM20C, FANCC, FANCL, FANK1, FAP, FASTKD4, FBH1, FBLN1, FBN1, FBXL19, FCF1, FDPS, FGD6, FGFR1, FHIP2B, FIP1L1, FKBP3, FKBP4, FLNB, FLYWCH2, FMNL1, FN3KRP, FPGS, FRG1, FRMD4A, FRMD5, FRRS1, FSTL1, FUCA2, FXR1, FYCO1, FZD2, G2E3, GAB2, GALK1, GALM, GALNT5, GAPDH, GAS2L3, GBA1, GBP2, GCC2, GCN1, GDI2, GEMIN2, GGNBP2, GLT8D1, GMDS, GNAI3, GNB1L, GNE, GNRH1, GOLM1, GOPC, GOSR2, GOT2, GPAA1, GPATCH11, GPHN, GPR107, GPR173, GRAMD1B, GRK6, GSTA4, GSTT1, GTF2F2, GTF3C5, GTPBP1, GTPBP8, GUK1, GYPC, H1-4, H2AC18, H2BC11, H2BC13, H2BC17, H2BC5, H2BC9, H3C10, H3C11, H3C3, H3C8, H4C12, H4C4, H4C5, H4C6, HACD1, HACD2, HCCS, HDAC7, HDAC9, HDGF, HEATR6, HEMK2, HERC4, HEXIM2, HGF, HIP1, HIP1R, HK1, HM13, HNMT, HNRNPR, HOXA11, HPF1, HPS3, HSDL2, HSP90B1, HSPBP1, HYAL2, ID1, ID3, IDH3B, IFT46, IFT56, IFT57, IFT74, IGFBP2, IGFBP4, IGFBP5, IL11RA, IL13RA1, ILF2, ILK, IMMT, IMP3, IMPA2, INPPL1, INTS11, INTS3, IPO11, IPO5, IPPK, IRAK3, IRF2BPL, ITGA3, ITGA4, IWS1, JADE2, JAK1, JAKMIP3, KAT5, KAT7, KAT8, KDELR3, KDM5B, KEAP1, KHDRBS3, KIAA1217, KIAA2013, KIF11, KIF18A, KIF20B, KIF2C, KIF4B, KIF5B, KIFC1, KIRREL1, KNSTRN, KPNA2, KPNB1, KRR1, KRT8, KRTCAP2, LAMA2, LAS1L, LASP1, LAT, LAYN, LCLAT1, LCORL, LDB2, LDHA, LEO1, LGALS1, LGALS3, LIAS, LIG3, LIMA1, LMAN1, LMBRD1, LMNA, LMNB1, LMNB2, LMOD1, LONP2, LPCAT3, LPCAT4, LRIG3, LRP10, LRRC34, LRRFIP1, LRRFIP2, LSM14A, LUC7L2, LUM, LYPLAL1, MAD2L1, MAGED1, MANEA, MAP3K12, MAP4, MAP4K4, MAP7D1, MAPK13, MARCKS, MARK3, MASP1, MAST3, MATR3, MBOAT2, MCFD2, MCM4, MCM5, MCRIP1, MDH1, MED12, MED24, MED6, MED9, METRN, METTL13, METTL17, METTL2A, MFAP2, MFGE8, MIF, MIMS2, MIS18BP1, MIX23, MKKS, MLF2, MMACHC, MMP1, MMP14, MMP19, MMUT, MOGS, MORF4L1, MPV17L2, MRC2, MRNIP, MRPL1, MRPL20, MRPL3, MRPL30, MRPL39, MRPL48, MRPL53, MRPL55, MRPS11, MRPS15, MRPS21, MRPS30, MRTO4, MSH6, MSI2, MSL1, MSN, MTA3, MTO1, MTX1, MTX2, MVB12A, MVP, MXD4, MXI1, MYG1, MYH10, MYL12B, MYL9, MYLK, MYNN, MYO1C, MYO1D, MYO1E, MYOF, MYPN, MZF1, MZT2A, N4BP2L2, NAB2, NABP2, NAGK, NAGLU, NAP1L1, NAPA, NARS2, NAXE, NBEA, NBPF3, NCAPD2, NCAPG2, NCKAP5, NCOA4, NDUFAF2, NDUFB3, NDUFS5, NDUFS6, NDUFS7, NECAP1, NECAP2, NECTIN2, NEMF, NEURL1B, NFATC4, NFE2L1, NIBAN2, NKIRAS1, NLGN1, NNMT, NNT, NOB1, NOL11, NOL6, NOTCH2, NPEPPS, NPHP1, NR2F1, NR2F2, NR6A1, NRBP1, NRF1, NRG1, NRP1, NSUN3, NT5DC1, NT5E, NTN4, NUBP1, NUCB2, NUCKS1, NUDCD3, NUDT12, NUDT13, NUDT16, NUDT9, NUFIP1, NUP35, NUP37, NUP93, NXT1, ODR4, OIP5, OLA1, OPA3, ORC3, OSTF1, OTUB1, OVCA2, P4HA1, P4HA3, PA2G4, PABPN1, PAICS, PAK1, PAM, PARK7, PARP1, PARP16, PARP2, PARVA, PAX8, PC, PCDH18, PCIF1, PCM1, PCSK7, PCYOX1, PDCD10, PDCL3, PDIA4, PDK2, PDSS2, PELO, PEX10, PEX26, PFN2, PGLS, PHETA2, PHF19, PHF8, PHKA2, PHKB, PHLDB1, PHYKPL, PI4KB, PIF1, PIGB, PIGG, PIGK, PINK1, PITPNM2, PKM, PLCB3, PLD1, PLEKHA5, PLEKHG2, PLEKHG4, PLEKHJ1, PLIN3, PLOD1, PLPP1, PLS3, PLXNA1, PLXNB3, PMPCB, POC1A, POC1B, POFUT2, POGLUT3, POLG, POLM, POLR1H, POLR3E, POLR3H, POMGNT1, POP1, POP5, POR, PPIB, PPIC, PPIE, PPIH, PPP1CB, PPP1R11, PPP1R18, PPP1R35, PPP1R8, PPP2CA, PPP2R1A, PPP2R3C, PPP2R5C, PPP3R1, PRC1, PRDX2, PRH2, PRKCA, PRKD1, PRKRA, PRMT1, PRMT5, PRPSAP1, PRSS12, PRXL2B, PSENEN, PSIP1, PSMA2, PSMA5, PSMC4, PSMD1, PSMD14, PSMD5, PSMD6, PSRC1, PTBP3, PTCD2, PTDSS2, PTOV1, PTPN13, PXK, PYCR3, QPRT, QTMAN, R3HCC1, RAB10, RAB34, RAB35, RAB5B, RABAC1, RABEPK, RABGGTA, RABL2B, RACK1, RAD23B, RAD54L2, RALY, RANBP3, RANGAP1, RAP1GDS1, RASA1, RASGRP1, RASSF7, RBBP7, RBM3, RBM42, RBMX2, RCOR3, REEP4, REPIN1, RETSAT, REXO2, RFC2, RFT1, RHBDD2, RHOBTB3, RHOT1, RMDN2, RMP64, RNF181, RNF41, RNH1, ROBO3, ROMO1, RPA3, RPAP3, RPE, RPF2, RPL10, RPL10A, RPL11, RPL13, RPL18A, RPL19, RPL24, RPL26, RPL28, RPL3, RPL34, RPL39, RPL7, RPN1, RPS13, RPS15, RPS2, RPS24, RPS27A, RPS3A, RPS4X, RPS4Y1, RPS6KA1, RPS6KL1, RPS7, RPS8, RPS9, RPSA, RRAS, RRM1, RRP36, RRS1, RSL1D1, RTCA, RTL6, RTL8C, RUFY1, RWDD2B, SAMD11, SARNP, SCCPDH, SCD5, SCP2, SCUBE3, SCYL1, SCYL3, SDC2, SDHC, SEC11A, SEC11C, SEC24C, SEC31A, SEMA3A, SEMA3B, SEMA3C, SEMA3D, SEMA4F, SERPINB7, SERPINH1, SET, SETD4, SETDB1, SFXN3, SGIP1, SH2D4A, SH3BP5L, SHCBP1, SHMT2, SIDT2, SIRT5, SKA1, SLC15A3, SLC16A2, SLC16A4, SLC16A7, SLC25A1, SLC25A11, SLC29A1, SLC2A6, SLC35A1, SLC35F2, SLC38A10, SLC38A2, SLC38A4, SLC39A1, SLC39A13, SLC4A3, SLC67A1, SLC6A9, SLC7A6OS, SMARCA1, SMARCD3, SMIM30, SMU1, SNCG, SNRNP200, SNRPB2, SNRPD3, SNX11, SNX12, SNX22, SORT1, SP1, SPAG4, SPARC, SPATS2, SPCS2, SPG21, SPHK1, SPIN2B, SPRYD3, SPTAN1, SREBF1, SRM, SRP72, SRPRB, SRPX2, SS18, SSBP1, SSBP3, STAM, STAM2, STAMBPL1, STEAP1B, STING1, STRAP, STT3A, STT3B, STX4, STX7, STXBP6, SUCLG2, SUN2, SUPT5H, SYT1, SYT11, SYTL4, TAF1B, TAF5, TAF6L, TAF9B, TAGLN, TAGLN2, TANGO2, TAPBPL, TAS2R10, TAS2R19, TATDN1, TAX1BP1, TBC1D19, TBC1D8, TBX3, TBX5, TCAIM, TCF25, TCF4, TEAD4, TECPR1, TERF2IP, TEX2, TEX264, TFAP4, TGFB1I1, TGFBR3, TGOLN2, THAP7, THBS2, THBS3, THEM6, THG1L, THOC1, THOC5, THRAP3, THSD4, THUMPD1, THUMPD3, TIMM10, TIMM21, TIMM50, TLN1, TM9SF2, TMCC1, TMED3, TMEM126B, TMEM129, TMEM138, TMEM14C, TMEM220, TMEM254, TMEM33, TMEM39A, TMEM79, TMEM80, TMPO, TNFRSF19, TNFSF4, TNS3, TOM1L2, TOP3B, TOR3A, TP53I3, TPCN2, TPGS1, TPM2, TPX2, TRAF3IP2, TRAF7, TRAM1L1, TRAPPC3, TRIM13, TRIM27, TRIM37, TRIM41, TRIM56, TRIM59, TRIT1, TRMT2B, TRPC6, TRPV2, TSLIG2, TSLIG3A, TSPAN31, TSPAN5, TSPYL4, TSSC4, TTC14, TTC21A, TTC39C, TTK, TUBA1B, TUBA1C, TUBB, TUBB6, TUBD1, TUBGCP2, TWIST2, TYRO3, U2SURP, UACA, UBA1, UBAC2, UBAP1, UBB, UBE2D3, UBE2D4, UBE2H, UBE2N, UBE2O, UBLCP1, UBQLN1, UBXN2B, UEVLD, UQCRC1, UQCRC2, URGCP, URI1, URM1, USP11, USP19, UTP23, UXT, VAC14, VASP, VAT1, VCL, VCP, VDAC3, VIM, VPS33A, VPS51, VTA1, WDR1, WDR12, WDR13, WDR25, WDR48, WDR73, WDR75, WDR83, WDTC1, WEE1, WNT5A, XPNPEP1, XPO1, XRCC5, XRCC6, XRN2, XYLT2, YDJC, YJU2B, YPEL3, ZBED5, ZBTB48, ZC3HC1, ZC4H2, ZER1, ZFAND6, ZFTRAF1, ZHX2, ZMYM1, ZNF133, ZNF134, ZNF19, ZNF205, ZNF226, ZNF232, ZNF276, ZNF511, ZNF544, ZNF573, ZNF598, ZNF616, ZNF629, ZNF674, ZNF692, ZNF74, ZNF782, ZNF783, ZNF785, ZNF79, ZNF823, ZNF90, ZSCAN12, ZSCAN30, ZSCAN31, ZYG11B

Column: srep09737-s2.xlsx-Genes_in_GO_study-GENE_ID_2
Caption: Supporting Information
Genes (195): ACTL10, ACTMAP, ANAPC15, ANKRD34A, ANKRD42, APOL1, APOL6, ARL5B, ATF3, BBC3, BCL10, BCL6, BHLHE40, BRD2, C11orf91, C2, C4orf46, CEBPG, CHCHD7, CHMP1B, COQ10B, CP, CTH, CYCS, DCAKD, DCK, DDIT4, DENND6B, DNAAF8, DNAI7, DNAJB9, DORIP1, DUSP28, DUSP5, DUSP8, DYNLL1, EAF2, EFCAB11, EGR1, EGR3, EIF1, ELK4, ERN1, ERO1A, ERRFI1, ESRP2, ETV3, EVC2, FBXO48, FCRLB, FEM1B, FOXD1, GABPB2, GATA2, GJD3, GMCL1, GNMT, GPR19, GPSM3, GRK4, GRK5, GUK1, GZF1, H2AC25, H2AJ, H2BC26, HARBI1, HERC5, HERC6, HES1, HEXIM1, HILPDA, HK2, HLA-C, HMOX1, HOMER1, HOXA1, HSD17B7, HSP90AA1, HSPA1B, HSPA1L, HSPH1, IBA57, IDI1, IER5, IFIH1, IFIT2, IFITM1, INCA1, ING1, INSIG1, INTS6, IPMK, JMJD6, JUN, JUNB, JUND, KCTD11, KDM6B, KICS2, KLF2, KLF6, KLHL21, LACC1, LDLR, LEAP2, LEKR1, LNP1, LPXN, MAP1LC3B, MAP2K3, MATCAP2, MCL1, MMP10, MT2A, MTFR2, MTHFD2L, MXD1, MYH15, NAA38, NAMPT, NEK7, NFIL3, NFKBIZ, NR4A1, NR4A2, NR4A3, NUFIP2, NXNL2, OPRL1, PANK3, PAWR, PDK1, PMAIP1, PRRG2, PSMB9, PTGER4, PTGS2, PXT1, RAB2B, RAB33B, RAD9B, RARA, RELB, RHOB, RPS27A, RUMY4, RUNX1, S100A2, SAXO2, SDCBP2, SEBOX, SECISBP2, SENP8, SERTAD1, SERTAD2, SESN2, SHF, SKIDA1, SLC19A2, SLC35E2B, SLC46A3, SMAD7, SMIM13, SNX22, SOCS2, SOWAHC, SPRY2, STARD4, TCEANC2, TENT5A, TIGD6, TMEM60, TP53INP2, TRIM39, UBALD1, UBE2D3, UBL3, UTS2B, VTN, WDR87, XAF1, YBX3, YY1AP1, ZAR1L, ZBTB20, ZBTB21, ZC3H12A, ZFP36, ZNF397, ZNF490, ZNF543, ZNF596, ZNF880, ZSCAN31

Column: srep09737-s2.xlsx-Genes_in_GO_study-GENE_ID_3
Caption: Supporting Information
Genes (848): AAAS, AAMDC, ABCF1, ABT1, ACACA, ACAD10, ACAD11, ACIN1, ACO2, ACOT13, ACOT2, ACOT7, ACTA2, ACTN1, ACTR1B, ACTR2, ACTR3, ACY1, ADAM10, ADAMTS1, ADH5, AIG1, ALDH3A2, ALDH6A1, ALDOA, ALG12, ALG5, ALG8, ANKMY2, ANKRD13B, ANKRD13D, ANTKMT, ANXA11, AP2B1, AP3B1, AP3M1, APEH, APEX1, APEX2, APMAP, APOLD1, APPBP2, ARFIP2, ARFRP1, ARHGAP22, ARHGAP24, ARHGAP31, ARL16, ARMC6, ARSD, ARSK, ASCC2, ASH2L, ASL, ASPM, ATAD3A, ATG4A, ATG4B, ATG5, ATP5F1A, ATP5MC1, ATP6V1A, ATP6V1E1, ATP6V1H, ATPSCKMT, ATRAID, AURKA, AURKAIP1, BAP1, BCAP31, BCCIP, BCS1L, BLOC1S1, BLTP2, BOP1, BRCC3, BRD8, BRIX1, BRMS1, BSG, BTBD10, BTF3, BUB1, BYSL, C1orf198, C3orf18, CACNB3, CAND1, CANX, CAP1, CAP2, CAPN10, CAPNS1, CAPRIN1, CAPZA1, CAPZB, CASC3, CAST, CAV1, CC2D1A, CC2D1B, CCDC102B, CCDC107, CCDC40, CCDC77, CCN1, CCNF, CCNI, CCT4, CCT5, CCT8, CD151, CDC20, CDC27, CDC40, CDC42SE1, CDCA2, CDCA3, CDKN1B, CDKN2C, CDPF1, CDT1, CENPT, CEP250, CEP57, CEPT1, CERT1, CFAP36, CHAC1, CHCHD4, CHKB, CHN1, CIAPIN1, CIRSR, CKAP2, CKAP2L, CLCN7, CLIC1, CLMP, CLPTM1, CLPTM1L, CLTC, CNN1, CNN3, CNPY4, COA5, COA6, COBLL1, COG5, COG7, COL1A2, COL3A1, COL4A2, COL4A6, COMMD10, COMMD4, COPA, COPB2, COPS5, COPS6, COQ2, COQ9, CORO1C, COX5B, COX7A1, COX7B, CPSF3, CREB3, CROT, CRYZ, CRYZL1, CSDE1, CSRP2, CSTF1, CTDSP1, CTDSP2, CTNND1, CTSA, CTU2, CUL4B, CUTA, CYBRD1, CZIB, DAGLB, DAP3, DARS2, DBNL, DDX19B, DDX28, DDX49, DDX5, DDX51, DDX56, DDX6, DEAF1, DELE1, DENND2B, DEPDC4, DGCR6L, DGKA, DHX30, DIDO1, DIP2A, DNAAF10, DNAAF2, DNAJA2, DNAJC2, DNAJC30, DNALI1, DOK1, DPH5, DPP3, DPYSL2, DRAM2, DRAP1, DRC9, DUS3L, DUSP6, DYNLT2B, DZIP3, ECHDC1, ECT2, EEF1A1, EEF1D, EHMT2, EIF2B2, EIF2B4, EIF3D, EIF3H, EIF3I, EIF3L, EIF4B, EIF4G2, EIF4H, ELAC2, ELAVL1, ELOB, ELOVL5, ELP5, ELP6, EMC3, ENO1, EPS8L2, ERGIC1, ERI2, ERP29, ESD, ETF1, EXOC7, EXOSC8, FADS1, FAM149B1, FAM227B, FANCC, FANK1, FAP, FASTKD3, FASTKD4, FBXL19, FBXO11, FDPS, FHIP2B, FKBP10, FKBP15, FKBP3, FLII, FLNA, FMNL1, FZD2, G2E3, GAB2, GAPDH, GATA2, GDI2, GEMIN2, GET3, GFOD2, GGNBP2, GIT2, GLI1, GMPPA, GMPR2, GMPS, GNAI3, GOLGA2, GOPC, GPATCH11, GPBP1L1, GPHN, GPR107, GPSM2, GPSM3, GPX8, GRK6, GSTA4, GTF3C1, GTF3C2, GTF3C5, GTPBP8, H1-5, H2AC11, H2AC17, H2AC8, H3C11, H3C2, H3C3, H3C7, H3C8, H4C11, H4C5, H4C6, HARS2, HAUS8, HCCS, HDAC7, HDGF, HDLBP, HEATR6, HEMK1, HERC4, HEXIM2, HGS, HK1, HMG20A, HNRNPR, HOXA11, HPS3, HSCB, ID1, ID3, IDH3B, IDH3G, IFI27L1, IFIT1, IFT122, IFT140, IFT20, IFT57, IFT74, IKBKG, ILK, IMMT, INTS11, INTS12, IPPK, IRF2, IRF2BPL, IRF3, ITFG1, ITGA3, IWS1, IZUMO4, JADE2, KARS1, KAT5, KAT7, KATNB1, KBTBD3, KCTD10, KDM5B, KEAP1, KIAA0319L, KIAA0586, KIF11, KIF18A, KIF20B, KIFC1, KPNB1, KRR1, KRTCAP2, LAMA2, LASP1, LAYN, LDHA, LIAS, LIG3, LIMA1, LMAN1, LMBRD1, LMNB1, LMOD1, LOXL1, LPCAT4, LPP, LRFN4, LRP10, LRRC27, LRRC40, LRRC41, LRRC49, LRRFIP2, LRTOMT, LUC7L2, MAB21L1, MAD2L1, MANEA, MAP3K11, MAP4, MASP1, MBD4, MBD6, MBNL1, MBOAT2, MCM4, MCRIP1, MDH1, MED12, MED19, MED24, METTL1, METTL13, METTL17, METTL18, MGAT4B, MIX23, MKLN1, MLF2, MMACHC, MMUT, MOGS, MOSPD2, MPHOSPH10, MPHOSPH9, MPST, MPV17L2, MRC2, MRPL1, MRPL20, MRPL40, MRPL43, MRPL47, MRPS11, MRPS15, MRPS18B, MRRF, MRTO4, MSL1, MTHFR, MTREX, MTX1, MVB12A, MXD4, MYG1, MYL12B, MYL9, MYNN, MYO1C, MYO1E, MZT2A, NAA50, NAB2, NABP2, NAGK, NAGLU, NAXE, NBR1, NCSTN, NDUFA7, NDUFB9, NDUFC1, NDUFS2, NDUFS7, NEGR1, NEURL1B, NFATC4, NFE2L1, NIBAN2, NIT1, NKIRAS1, NKIRAS2, NME7, NOA1, NOC2L, NOL11, NR2F1, NRBP1, NRF1, NRP1, NSUN3, NT5DC2, NT5E, NTHL1, NUBP1, NUCB2, NUDCD3, NUDT1, NUDT16, NUDT2, NUDT21, NUDT9, NUFIP1, NUP133, NUP188, NUP37, NUP88, NUP93, NUP98, NUSAP1, NXT1, OIP5, OLA1, OPA3, ORC1, ORC3, ORC4, OSTF1, P4HA1, PA2G4, PAAF1, PACSIN2, PAF1, PARK7, PARP2, PARVA, PCDH18, PCIF1, PCMT1, PCSK7, PDCD10, PDCL3, PDGFRA, PDIA4, PDSS2, PDZD7, PEG10, PELO, PEX10, PFDN6, PFKM, PFN1, PGAP1, PGAP2, PGLS, PHETA2, PHKB, PI4KB, PIF1, PIGB, PIGG, PIGN, PIH1D1, PIH1D2, PLEKHG4, PLEKHJ1, PLOD1, PLXNB3, POC1A, POFUT2, POGLUT2, POGLUT3, POLE3, POLG, POLR1A, POLR1C, POLR1H, POLR2I, POLR3H, POMGNT1, POP1, PPIB, PPIC, PPIL3, PPP1CB, PPP1R11, PPP1R18, PPP1R35, PPP2CA, PPP2R1A, PPP2R3C, PPP2R5C, PQBP1, PRADC1, PRC1, PRKACB, PRKAR1B, PRKCA, PRKRA, PRP4K, PRR11, PSCA, PSMA2, PSMA5, PSMB3, PSMC2, PSMC4, PSMD13, PSMD14, PSMD5, PSME3IP1, PSMG2, PSRC1, PTCD2, PTCD3, PTCH1, PTDSS2, PTGES3L-AARSD1, PTOV1, PTP4A2, PWP1, R3HCC1, RAB2B, RAB35, RABAC1, RABEPK, RABGGTA, RABL2B, RACK1, RALY, RANBP3, RANGAP1, RAP1GDS1, RARS2, RASA1, RBM48, RCOR3, RECQL5, RFC2, RFXANK, RGL2, RGP1, RHOBTB3, RING1, RMDN3, RNF167, RNF181, RNH1, ROMO1, RPAP2, RPAP3, RPF2, RPL19, RPL26, RPL9, RPLP0, RPN1, RPN2, RPS27A, RPUSD1, RRAS, RRS1, RSPRY1, RTCA, RTL6, RUFY1, RWDD2A, SAFB, SDC2, SDHAF2, SEC11A, SEC24C, SEC31A, SEMA3B, SERPINH1, SGTA, SH3GL1, SIPA1, SIRAL1, SIRT3, SKA1, SKIC2, SLC25A25, SLC31A1, SLC35E2B, SLC39A1, SLC39A13, SLC39A6, SLC39A9, SLC4A2, SLC75A1, SLC7A6OS, SLC9A5, SNAP23, SNAPC3, SND1, SNRNP200, SNRNP40, SNRPD2, SNRPD3, SNX11, SPA17, SPATS2, SPG21, SPHK2, SPRYD3, SPSB3, SPTAN1, SREBF1, SRP72, SSBP2, SSBP3, SSNA1, SSR4, ST3GAL4, STK36, STOML1, STRADB, STRAP, STRN4, STT3A, STT3B, STX4, STYXL1, SUCLG2, SUGP1, SUN2, SUPT5H, SWI5, TACC3, TAF1B, TAF5, TAF6, TAF9B, TAGLN, TAGLN2, TAPBPL, TARBP2, TATDN1, TBCK, TBX3, TBX5, TCF25, TECPR1, TEN1, TERF2IP, TGFB1I1, TGIF1, TGOLN2, THAP7, THG1L, THOC1, THOC7, THOP1, THRAP3, THUMPD3, TIGD5, TIMM10, TK1, TKFC, TMEM126B, TMEM129, TMEM138, TMEM147, TMEM186, TMEM234, TMEM39A, TMEM43, TMEM63B, TMPO, TMUB2, TOMM40, TOP2A, TOP2B, TOR3A, TOX, TOX4, TP53I3, TPGS2, TPM2, TRAF7, TRAPPC11, TRIM39, TRIM46, TRIM59, TRIP10, TRIT1, TRMT2A, TRMT61A, TRUB2, TSLIG2, TSLIG3A, TSPAN31, TSPYL4, TSSC4, TTC14, TTC3, TTC39C, TTI2, TUBA1A, TUBA1C, TUBB, TUBB6, TUBD1, TUBG1, TUFM, TWIST2, TXNDC12, TXNDC9, TYMP, U2SURP, UACA, UBA5, UBAC2, UBAP1, UBE2D3, UBE2M, UBE2N, UBE2W, UBFD1, UBLCP1, UBQLN1, UBQLN4, UBXN1, UROS, USF2, UTP18, VAC14, VASP, VEGFB, VIM, VPS16, VPS28, VPS51, WDR1, WDR25, WDR48, WDR75, WDR77, WNT5A, XPO1, XPO5, XRCC4, XRCC5, XRCC6, XRN2, YIPF2, ZBED5, ZBTB4, ZBTB47, ZC3HC1, ZDHHC3, ZFPL1, ZFYVE21, ZGPAT, ZMAT5, ZNF133, ZNF174, ZNF248, ZNF276, ZNF408, ZNF449, ZNF45, ZNF598, ZNF616, ZNF668, ZNF674, ZNF74, ZNF740, ZNF785

Column: srep09737-s2.xlsx-Genes_in_GO_study-GENE_ID_4
Caption: Supporting Information
Genes (85): ANKRD34A, ARHGEF39, ATF3, BCL10, BHLHE40, BORCS6, BRD2, CHCHD7, CHMP1B, COQ10B, CYCS, DDIT4, DENND6B, DUSP5, EGR1, EGR3, EID3, EIF1, ERN1, ERRFI1, ETV3, FEM1B, FOXD1, FOXL1, H2AC25, H2AJ, H2BC26, HERC6, HILPDA, HMOX1, HSPA1A, HSPA1B, HSPA1L, HSPA2, HSPH1, IDI1, IER5, IFI35, IFIH1, IFITM1, IFNE, INCA1, INSIG1, INTS6, ITPRIP, JUN, JUNB, JUND, KICS2, KLF2, KLF6, KLHL21, KRABD2, LSMEM1, MAP1LC3B, MCL1, MMP25, MT2A, NAMPT, NEK7, NR4A3, NUFIP2, PDK1, PER1, PMAIP1, PTGS2, RAB2B, RASL11A, RELB, RHOB, RSPH6A, SCG5, SECISBP2, SERTAD1, SESN2, SKIL, SOWAHC, SPRY2, TENT5A, UBALD1, YBX3, ZBTB20, ZBTB21, ZNF543, ZNF880
